Paper: PMC10352760
Gene lists read by software from the paper's tables and supplementary files (Rummagene). Names were converted to human gene symbols, whatever the organism studied; row order is not kept.

Column: APJCP-24-1159.pdf-3-Encoding_Gene
Genes (7): PRKAB1, PRKAA1, PRKAG3, PRKAB2, PRKAG1, PRKAA2, PRKAG2
